Paper: PMC12128336 (part 7 of 7)
Source: Rummagene, which extracts columns of genes from supplementary tables. Genes are given as human symbols even where the study used another organism, and not in the table's order.

Column: 44342_2025_46_MOESM2_ESM.xlsx-Supp_Table6-Gene_expression_network_analysis_identified_CDK1_and_KIF11_as_possible_key_molecules_in_the_development_of_colorectal_cancer_from_normal_tissue
Genes (885): ABCE1, ABI2, ABT1, ACADS, ACAP1, ACTA2, ACTN1, ACTR10, ACTR2, ACTR6, ADGRL4, AEBP1, AFF4, AFTPH, AGAP5, AHCTF1, AIF1, AKAP11, AKT3, ALG6, AMOTL1, ANAPC11, ANK2, ANKRD13C, ANKRD52, ANKS4B, ANLN, ANXA6, AOC3, AP1M2, AP1S2, AP3S1, APBB1, APPL2, ARF5, ARHGAP25, ARHGAP27, ARHGAP30, ARHGAP5, ARHGEF16, ARHGEF25, ARHGEF26, ARID4B, ARL5B, ARL8B, ARMC1, ARMCX1, ARPC3, ASB3, ASF1B, ASH1L, ASIC1, ASNSD1, ATCAY, ATG4C, ATG5, ATP13A1, ATP2B4, ATP5IF1, ATP5MC3, ATP5MJ, ATP5PB, ATP5PF, ATRX, AZI2, AZIN1, B3GALNT1, BAG2, BAG6, BAHD1, BANF1, BBS10, BCLAF1, BIRC2, BLOC1S6, BMERB1, BNC2, BOD1, BOD1L1, BPTF, BRD10, BRIX1, BRK1, BTF3L4, BUB1B, BZW1, C11orf58, C18orf32, C1D, C1S, C1orf216, C22orf39, C2orf69, C3orf18, CACNA1H, CADM4, CALD1, CAMSAP2, CAMSAP3, CAP2, CAPZA1, CAPZA2, CARD11, CASP8AP2, CAVIN1, CBLC, CBY1, CCDC69, CCDC82, CCNA2, CCNB1, CCNB2, CCP110, CD19, CD22, CD2AP, CD4, CD53, CD81, CD93, CDC27, CDC5L, CDC73, CDCA5, CDH1, CDHR5, CDK1, CDK4, CDKN2B, CENPC, CENPQ, CEP170, CEP295, CEP350, CEP63, CEP83, CETN2, CETN3, CFL2, CGN, CHCHD1, CHD1, CHD8, CHST10, CIAO2B, CLASP1, CLEC16A, CLEC7A, CLIP3, CLIP4, CNIH1, CNN1, CNRIP1, COA6, COL21A1, COL4A1, COL4A2, COL5A2, COL6A1, COL8A1, COMMD10, COMMD3, COPE, COPS2, COPS3, COPS8, COPZ2, CORO1B, COX4I1, COX6B1, COX7A2, COX7B, COX7C, COX8A, CPED1, CPTP, CRBN, CSPG4, CSRP1, CTDP1, CTIF, CTNNA2, CUEDC1, CUL4B, CWC15, CWC22, DACT3, DCBLD2, DCHS1, DCLK1, DCN, DCUN1D1, DDR2, DDX18, DDX3Y, DENND5A, DEPDC1, DHRS11, DHX36, DIP2C, DIS3, DIXDC1, DMD, DMPK, DNAJC2, DNAJC21, DNAJC24, DNAJC25, DNAJC8, DNER, DNTTIP2, DOCK3, DOLPP1, DORIP1, DPT, DPY30, DPYSL3, DR1, DSTN, DTWD1, DTX3, DZIP1, E4F1, EAPP, EBF4, EBNA1BP2, EEF1A1, EEF1B2, EFEMP2, EFS, EHBP1, EHD2, EID1, EIF1AY, EMC2, EMILIN1, EML1, EOGT, EPM2A, EPN1, EPS15, ERGIC2, ERH, ESRRA, EVC, EVI2A, EXOC5, F11R, FAM204A, FAM76B, FASTKD3, FBN1, FBXL7, FBXO17, FBXO28, FBXO45, FCHO2, FCRL5, FERMT2, FEZ1, FGFR1, FHIP2A, FHL3, FKBP10, FKBP7, FLNA, FOXM1, FPR3, FSTL1, FUNDC2, FXYD6, FYCO1, FZD5, G2E3, GABARAPL2, GABPA, GAK, GAP43, GBF1, GCN1, GEMIN6, GET3, GINS2, GLI2, GLI3, GMFB, GNAO1, GNB4, GOLGA4, GOLGA7, GOLGB1, GOLT1B, GPALPP1, GPM6B, GPSM3, GRB10, GRIK3, GRIK5, GRSF1, GTF3C1, GUCY1A1, HAVCR2, HECTD2, HECTD4, HERC1, HERC2, HERC4, HMMR, HSBP1, HUWE1, ICA1L, ICE2, IFT80, IKZF1, IL1R1, INA, INAVA, INF2, INPP5D, INTS6, IRAG1, ITGA7, ITGAL, ITPR1, ITSN2, JAM3, JAZF1, JCAD, JPH2, JPT1, JUP, KANK2, KANSL1L, KATNAL1, KBTBD3, KCNMA1, KDF1, KGD4, KIAA1671, KIF11, KIF13B, KIF1A, KIF5A, KIFC1, KIZ, KLHL23, KMT2A, KMT2C, KPNA4, KRIT1, KRR1, LAIR1, LAMA4, LAMA5, LAMB2, LAMC1, LAMTOR1, LAMTOR5, LARP4, LARP6, LASP1, LCK, LCP1, LENG8, LGALS3, LHFPL6, LIMA1, LIMD2, LIMS2, LIX1, LLGL2, LMAN2, LMO3, LMOD1, LRCH2, LRCH3, LSM2, LTAP1, LTBP3, LUM, LYPLA1, LZTS2, MACF1, MAD2L1, MAP3K2, MAP3K20, MAP3K3, MAP4, MAP4K1, MAP4K5, MARCHF7, MARK2, MARVELD3, MAST2, MATR3, MBNL2, MBTD1, MCAM, MCM3AP, MCM7, MED12, MED6, MEIS2, METTL14, MFSD8, MIER1, MINK1, MIS18BP1, MKLN1, MLX, MMGT1, MOB1A, MOB4, MOCS2, MON2, MORF4L1, MPDU1, MPDZ, MPHOSPH10, MPP2, MRC2, MRGPRF, MRPL1, MRPL13, MRPL22, MRPL32, MRPL40, MRPL42, MRPL52, MRPS12, MRPS34, MS4A1, MSRB3, MTR, MTREX, MTSS2, MTURN, MVP, MYH11, MYH14, MYL12B, MYL9, MYO18A, MYO7B, MYOCD, NAA15, NACAD, NAP1L3, NBEA, NCAPH, NCOR1, NCS1, NDC80, NDUFA1, NDUFA13, NDUFA2, NDUFA5, NDUFA6, NDUFA7, NDUFA9, NDUFB6, NDUFS3, NDUFS7, NDUFS8, NECAB1, NEK7, NEXN, NFATC4, NGEF, NHERF1, NHP2, NHSL3, NIBAN1, NIFK, NIPBL, NKAPD1, NLGN2, NMD3, NME1, NOC2L, NOP58, NPR2, NPTXR, NR2F6, NRP2, NRXN1, NSG2, NUDCD1, NUDCD2, NUF2, NXN, ODR4, OPA1, OSBPL8, OSMR, OSTC, PALLD, PAPOLG, PBX3, PCNP, PCNX3, PCSK7, PDCD10, PDCD11, PDCD2, PDE2A, PDLIM3, PDLIM7, PDS5A, PDZD4, PDZRN3, PDZRN4, PEG3, PELI3, PEX2, PFDN5, PGM5, PHF5A, PHF6, PHIP, PHLDB2, PHOX2B, PHRF1, PHTF2, PIGW, PIK3C3, PIK3CA, PIK3R5, PIKFYVE, PILRB, PIP4K2B, PIP4P2, PIP5K1C, PIRT, PITPNM1, PKD2, PKN2, PLEKHJ1, PLP1, PODN, POGZ, POLE3, POLK, POLR2I, POLR2K, POLRMT, POPDC1, POPDC2, POT1, POTEE, POU6F1, PPFIBP1, PPIAL4G, PPIL1, PPP1CA, PPP1R12A, PPP1R12B, PPP1R16A, PPP2R5E, PPP3CB, PPP4R2, PPP4R3A, PPP6C, PRICKLE2, PRKCD, PRKCI, PRKCZ, PRNP, PRPF8, PRR14L, PRRC2C, PRRG2, PSD, PSMA1, PSMA2, PSMA4, PSMA5, PTBP2, PTGS1, PTPN11, PTPN12, PTPRCAP, PTPRF, PTPRM, PTPRN, PYGM, QKI, RAB11B, RAB11FIP1, RAB11FIP2, RAB23, RAB34, RAI2, RAN, RAP1A, RASAL3, RASSF8, RB1CC1, RBAK, RBBP6, RBFOX2, RBIS, RBM12B, RBM25, RBM34, RBM47, RBMX2, RBPMS, RBPMS2, RBX1, RC3H1, REEP3, RERG, REV3L, RHOJ, RIMKLB, RIMOC1, RLIG1, RND2, RNF150, RNF181, ROR2, RPAP3, RPF2, RPL15, RPL18, RPL18A, RPL19, RPL21, RPL32, RPL35, RPLP0, RPRD1A, RPS11, RPS13, RPS21, RPS3A, RPS6, RPS6KA1, RPS6KB1, RRBP1, RREB1, RSL24D1, RTL5, RTN1, RUSC2, RWDD4, RYK, SACM1L, SALL2, SARNP, SASH3, SCAF1, SCAMP1, SCN7A, SCP2, SCRN1, SCYL2, SDC2, SECISBP2L, SELENOF, SELENOM, SELENOT, SEMA3A, SEMA4C, SENP2, SENP6, SEPTIN1, SEPTIN7, SETBP1, SF3B5, SGCD, SGCE, SGK2, SH2D7, SH3BGRL, SHE, SHOC2, SIPA1L3, SKP1, SLC16A2, SLC24A3, SLC41A1, SLIT3, SLU7, SMAD5, SMARCA1, SMARCA4, SMARCA5, SMC4, SMC5, SMCHD1, SNAP25, SNAPIN, SNRPB2, SNRPD2, SNRPE, SNX13, SOBP, SON, SORBS1, SORBS2, SORCS1, SOX10, SOX15, SPARC, SPART, SPAST, SPEG, SPI1, SPIN2A, SPINT1, SRBD1, SREK1, SRP14, SRP9, SRPX, SRSF3, SSB, SSR2, ST14, STARD8, STAT5B, STK16, STK3, STX12, STX17, STX2, STXBP3, SUB1, SULF1, SUMO1, SUZ12, SVIL, SVIP, SYDE1, SYNGR1, SYNPO2, SYT1, SYT11, TACC1, TAF2, TAF9, TAGLN, TAOK1, TAOK2, TBC1D10C, TBK1, TCEA2, TCEAL1, TCEAL4, TCF4, TCF7L1, TGFB1I1, TGFBR3, THAP6, THOC7, TIE1, TIMM8B, TIMM9, TIMP2, TJP3, TLK1, TMC8, TMEM126A, TMEM126B, TMEM130, TMEM131, TMEM14B, TMEM200B, TMEM218, TMEM219, TMEM236, TMEM267, TMEM35A, TMEM47, TMOD2, TMTC3, TNFSF12, TNK1, TNS1, TOMM22, TOMM5, TOMM6, TOP2B, TOPORS, TPR, TRAPPC13, TRAPPC5, TRAPPC6B, TRIM23, TRIM33, TRIP11, TRPM7, TRPS1, TRRAP, TRUB1, TSHZ3, TSPAN18, TSPAN2, TSPYL4, TSPYL5, TTC28, TTC33, TTC7B, TTF1, TUBA4B, TUBG2, TUSC2, TWF1, UBA3, UBA6, UBE2Q2, UBE2V1, UBE3A, UBLCP1, UBN2, UBR3, UBR4, UBXN7, ULK2, UPF2, UQCC3, UQCR10, USH1C, USP1, USP15, USP16, USP33, USP34, USP8, USP9Y, UTP11, VBP1, VILL, VIM, VPS25, VPS26A, VPS54, VSTM4, WDR24, WDR35, WDR36, WNK1, WWP2, WWTR1, XAB2, XPO1, XRN1, YIPF6, YLPM1, ZBTB11, ZBTB4, ZBTB41, ZBTB47, ZCCHC24, ZDHHC17, ZEB1, ZEB2, ZFAND1, ZFHX4, ZFP91, ZFYVE16, ZMYM6, ZMYND11, ZNF148, ZNF24, ZNF25, ZNF32, ZNF511, ZNF518A, ZNF532, ZNF567, ZNF614, ZNF638, ZNF644, ZNF700, ZNF776, ZNF800, ZNF853, ZNF91, ZNF92, ZNHIT1, ZNRF2, ZRANB1

Column: 44342_2025_46_MOESM2_ESM.xlsx-Supp_Table_9-Gene_expression_network_analysis_identified_CDK1_and_KIF11_as_possible_key_molecules_in_the_development_of_colorectal_cancer_from_normal_tissue
Genes (188): ABCE1, ABI2, ACTA2, AMOTL1, ANAPC11, ANKS4B, AP1M2, AP1S2, ARF5, ASF1B, ATG5, ATP5MC3, ATP5PB, ATP5PF, BLOC1S6, BPTF, BRK1, CALD1, CCNA2, CCNB1, CCNB2, CD19, CD22, CD53, CD81, CDCA5, CDH1, CDK4, CDKN2B, CGN, CHCHD1, COA6, COL4A1, COL6A1, COMMD10, COMMD3, COX4I1, COX6B1, COX7A2, COX7B, COX7C, COX8A, CRBN, CSPG4, CWC15, DCN, DMD, DPY30, DPYSL3, DZIP1, EBNA1BP2, EEF1A1, EEF1B2, EPN1, ERH, F11R, FBXL7, FBXO17, FOXM1, FZD5, GABARAPL2, GAK, GBF1, GINS2, GLI2, GLI3, GRIK3, GRIK5, HERC2, HUWE1, IRAG1, ITGA7, ITGAL, ITPR1, JUP, KGD4, KIF1A, KIF5A, KIFC1, KMT2A, KMT2C, LAMA5, LAMB2, LAMC1, LAMTOR1, LAMTOR5, LCK, LIMA1, LMOD1, LSM2, MAD2L1, MCM7, MED12, MEIS2, MORF4L1, MRPL1, MRPL13, MRPL22, MRPL32, MRPL40, MRPL52, MRPS12, MYH11, MYH14, MYL12B, MYL9, MYO7B, NCAPH, NCOR1, NDUFA1, NDUFA2, NDUFA6, NDUFA7, NDUFA9, NDUFB6, NDUFS3, NHP2, NLGN2, NMD3, NOC2L, NRXN1, PBX3, PDCD11, PFDN5, PHF5A, POLE3, POLR2K, PPFIBP1, PPIL1, PPP1CA, PPP1R12A, PPP1R12B, PRKCZ, PRPF8, PSMA1, PSMA2, PSMA5, PTPRF, QKI, RAB23, RBX1, REV3L, ROR2, RPL15, RPL18, RPL19, RPL32, RPL35, RPLP0, RPS11, RPS13, RPS21, RPS3A, RPS6, RSL24D1, SARNP, SDC2, SEMA3A, SF3B5, SGCE, SKP1, SMARCA1, SNAP25, SNAPIN, SNRPB2, SNRPD2, SNRPE, SPINT1, SRP14, SRP9, ST14, STAT5B, STX2, SYT1, SYT11, THOC7, TMEM126B, TOMM22, TOMM5, TOMM6, TRRAP, UBA3, UBR4, UQCR10, UTP11, VBP1, WWTR1, ZEB1

Column: 44342_2025_46_MOESM2_ESM.xlsx-Supp_Table_9-Unnamed_3
Genes (101): ACTR2, ANLN, AP3S1, ARPC3, AZI2, BCLAF1, BRIX1, BUB1B, BZW1, C1D, CAPZA1, CCP110, CDC27, CDC5L, CDC73, CENPC, CENPQ, CEP63, CEP83, COL5A2, COPS2, COPS8, CUL4B, CWC22, DCUN1D1, DDX18, DIS3, DNTTIP2, EMC2, EPS15, EXOC5, FBN1, FCHO2, FSTL1, HMMR, ITSN2, KRIT1, KRR1, MATR3, MIS18BP1, MMGT1, MOB1A, MPHOSPH10, MTREX, NDUFA13, NDUFA5, NDUFS7, NDUFS8, NIFK, NIPBL, NOP58, NUF2, PDCD10, PDS5A, PIK3C3, PIK3CA, PIKFYVE, PKN2, PPP4R2, PPP4R3A, RB1CC1, RBM25, RBM34, RPF2, RPL18A, RPL21, RPS6KB1, SACM1L, SCYL2, SENP2, SLU7, SMAD5, SMARCA5, SMC4, SMC5, SMCHD1, SRSF3, SSB, STK3, STX12, STX17, SUMO1, TBK1, TOPORS, TRAPPC5, TRAPPC6B, TRIM33, TRUB1, TTF1, TWF1, UBA6, UBE3A, UPF2, USP33, VIM, WDR36, XAB2, XPO1, XRN1, ZFYVE16, ZNF638

Column: 44342_2025_46_MOESM2_ESM.xlsx-Supp_Table_11-Unnamed_2
Genes (234): ABI2, ACADS, ACAP1, ACTA2, ACTN1, AKT3, AMOTL1, ANAPC11, ANK2, AOC3, AP1M2, AP1S2, APBB1, ARF5, ASH1L, ATG5, ATP2B4, B3GALNT1, BAG2, CACNA1H, CALD1, CAPZA2, CARD11, CBLC, CBY1, CCNA2, CCNB1, CCNB2, CD19, CD22, CD81, CDCA5, CDH1, CDK1, CDK4, CDKN2B, CETN2, CFL2, CGN, CHD8, CHST10, COL21A1, COL4A1, COL4A2, COL6A1, COX4I1, COX6B1, COX7A2, COX7B, COX7C, COX8A, CTNNA2, CWC15, DCHS1, DCN, DHRS11, DMD, DOLPP1, DTX3, EEF1A1, EHD2, EIF1AY, EPN1, EVC, F11R, FGFR1, FLNA, FOXM1, FYCO1, FZD5, GABARAPL2, GBF1, GLI2, GLI3, GNAO1, GRB10, GRIK3, GRIK5, HERC1, HERC2, HUWE1, INPP5D, ITGA7, ITGAL, ITPR1, JAM3, JUP, KCNMA1, KIF5A, LAMA4, LAMA5, LAMB2, LAMC1, LCK, LLGL2, LMAN2, LSM2, LYPLA1, MAD2L1, MAP3K3, MAP4K1, MARVELD3, MCM7, MED12, MLX, MOCS2, MPDZ, MRPL1, MRPL13, MRPL22, MRPL32, MRPS12, MS4A1, MTR, MYH11, MYH14, MYL12B, MYL9, NCOR1, NDUFA1, NDUFA2, NDUFA6, NDUFA7, NDUFA9, NDUFB6, NDUFS3, NEK7, NFATC4, NGEF, NHERF1, NHP2, NLGN2, NMD3, NME1, NPR2, NRXN1, PBX3, PDE2A, PEX2, PHF5A, PIP4K2B, PIP5K1C, POLE3, POLR2K, POPDC1, PPIL1, PPP1CA, PPP1R12A, PPP1R12B, PPP3CB, PRICKLE2, PRKCD, PRKCZ, PRNP, PRPF8, PSD, PSMA1, PSMA2, PSMA5, PTGS1, PTPRF, PTPRM, PTPRN, PYGM, RAB11FIP1, RAB11FIP2, RAN, RAP1A, RASAL3, RBX1, REV3L, RHOJ, RIMKLB, ROR2, RPL15, RPL18, RPL19, RPL32, RPL35, RPLP0, RPS11, RPS13, RPS21, RPS3A, RPS6, RPS6KA1, RRBP1, RSL24D1, RYK, SCN7A, SDC2, SEMA3A, SEMA4C, SF3B5, SGK2, SIPA1L3, SKP1, SLC16A2, SLIT3, SMARCA4, SNAP25, SNRPB2, SNRPD2, SNRPE, SORBS1, SPINT1, SRP14, SRP9, SSR2, ST14, STAT5B, STX2, SYT1, TAF9, TAOK2, TCF7L1, THOC7, TJP3, TNFSF12, TPR, TRRAP, TUBG2, UBA3, UBE2Q2, UBR4, ULK2, UQCR10, VPS25, WWP2, WWTR1, ZEB1, ZNF25, ZNF614, ZNF853

Column: 44342_2025_46_MOESM2_ESM.xlsx-Supp_Table_11-Unnamed_6
Genes (112): ACTR10, ACTR2, AGAP5, ALG6, AP3S1, ARHGAP5, ARPC3, ATG4C, AZI2, BIRC2, BUB1B, C1D, C1S, CAPZA1, CD2AP, CD4, CDC27, CDC5L, CDK1, CLEC7A, COL4A2, COL5A2, CUL4B, DHX36, DIS3, EPS15, EXOC5, FBN1, FPR3, GEMIN6, GNB4, HERC4, HMMR, IL1R1, JAM3, KPNA4, KRIT1, LUM, MAP3K2, MFSD8, MPDZ, MPHOSPH10, MRC2, NDUFA13, NDUFA5, NDUFS7, NDUFS8, NOP58, OPA1, OSMR, PAPOLG, PIGW, PIK3C3, PIK3CA, PIK3R5, PIKFYVE, PKN2, POLK, POLR2I, PPP1R12A, PPP2R5E, PRKCI, PSMA4, PTPN11, RAB11B, RB1CC1, RBAK, RBM25, RPL18A, RPL21, RPS6KB1, SACM1L, SCP2, SDC2, SENP2, SGCD, SHOC2, SLU7, SMAD5, SPI1, SSB, STK3, STX12, STX17, SUMO1, SVIP, TAF2, TAOK1, TBK1, TOP2B, TRPM7, TTF1, UBA6, UBE2V1, UBE3A, UPF2, USP1, USP15, USP8, VIM, VPS26A, WDR24, WDR36, XAB2, XPO1, XRN1, ZEB1, ZEB2, ZFYVE16, ZNF567, ZNF700, ZNF91
